Paper: PMC8954723
Source: Rummagene, which extracts columns of genes from supplementary tables. Genes are given as human symbols even where the study used another organism, and not in the table's order.

Column: jcm-11-01672.nxml--Unnamed_1
Caption: beta-oxidation, inflammation, autophagy, and heparanase system. Forward and reverse primers sequences are listed in **Table 1**  Sequence of forward and reverse primers used in qPCR experimentsLDLRLRP1CD36LPLDGAT1MTTPApoBHMGCoA reductaseIL-6TLR4TNF-anCEHSIRT1HPSECath LCpt1apPARgc1bpPARgc1apPARgLC3Casp3Rpl13a
Genes (12): CD36, DGAT1, HPSE, IL6, LDLR, LPL, LRP1, MAP1LC3A, MTTP, SIRT1, TLR4, TNF
